Paper: PMC6739406
Source: Rummagene, which extracts columns of genes from supplementary tables. Genes are given as human symbols even where the study used another organism, and not in the table's order.

Column: 41419_2019_1888_MOESM5_ESM.xlsx-Table_S1-Unnamed_1
Caption: as follows. According to the work of Carrel and Willard26 and its Supplementary Table **S3**  Supplementary tables
Genes (51): AP1S2 ARSD ARSL ASMTL AVPR2 CA5B CD99 CLTRN CTPS2 DDX3X DHRSX DUSP21 EIF1AX EIF2S3 FAM9C FUNDC1 GAB3 GEMIN8 GPM6B GPR143 GYG2 IKBKG KDM5C L1CAM MAOA NAP1L3 NLGN4X PIR PLCXD1 PNPLA4 PPP2R3B PRKX PUDP RAB9A RBBP7 RENBP RIBC1 RPS4X S100G SH3BGRL SLC25A6 SMC1A STS SYAP1 SYTL4 TBL1X TRAPPC2 UBA1 USP9X XG ZFX

Column: 41419_2019_1888_MOESM5_ESM.xlsx-Table_S1-Unnamed_2
Caption: as follows. According to the work of Carrel and Willard26 and its Supplementary Table **S3**  Supplementary tables
Genes (14): AP1S2 ARSL CD99 CLTRN DDX3X EIF1AX GPR143 IKBKG KDM5C KDM6A NPL RBBP7 SLC25A6 USP9X

Column: 41419_2019_1888_MOESM5_ESM.xlsx-Table_S1-Unnamed_7; 41419_2019_1888_MOESM5_ESM.xlsx-Table_S1-Unnamed_11
Caption: as follows. According to the work of Carrel and Willard26 and its Supplementary Table **S3**  Supplementary tables
Genes (60): AP1S2 ARHGAP4 ARSD ARSL ASMTL AVPR2 CA5B CD99 CLTRN CTPS2 CXorf38 DDX3X DHRSX DUSP21 EIF1AX EIF2S3 FAM9C FUNDC1 GAB3 GEMIN8 GPM6B GPR143 GYG2 IKBKG IQSEC2 KDM5C KDM6A L1CAM MAOA MXRA5 NAP1L3 NLGN4X PIR PLCXD1 PLXNB3 PNPLA4 PPP2R3B PRKX PUDP RAB9A RBBP7 RENBP RIBC1 RPS4X S100G SH3BGRL SLC25A6 SMC1A STS SYAP1 SYTL4 TBL1X TCEANC TRAPPC2 TXLNG UBA1 USP9X XG ZDHHC9 ZFX

Column: 41419_2019_1888_MOESM5_ESM.xlsx-Table_S2-Genes_defined_escapers_according_to_Cotton_et_al_data_from_Cotton_et_al_2013_Additional_file_7_Table_S5; 41419_2019_1888_MOESM5_ESM.xlsx-Table_S2-Unnamed_7; 41419_2019_1888_MOESM5_ESM.xlsx-Table_S2-Unnamed_11
Caption: as follows. According to the work of Carrel and Willard26 and its Supplementary Table **S3**  Supplementary tables
Genes (61): ACE2 ADGRG4 ARSF ARSH ASMT ASMTL CA5B CD99 CFAP47 CNGA2 CPXCR1 CSF2RA CXorf38 DDX3X DHRSX DNAAF6 EIF2S3 FAM9C FUNDC1 GABRE GTPBP6 HS6ST2 HTR2C IL3RA LANCL3 MAGEA12 MAGEA4 MAGEB18 MAGEB3 MAGEC3 MSL3 NOX1 NR0B1 P2RY8 PASD1 PCDH19 PLCXD1 PLXNB3 PNCK PNMA5 PNPLA4 PPP2R3B PPP4R3C PRKX PRR32 PTCHD1 PUDP RBM3 RPS4X RTL4 STS SYAP1 TAF7L TSPAN6 TXLNG UBA1 VGLL1 XG ZFX ZNF157 ZRSR2

Column: 41419_2019_1888_MOESM5_ESM.xlsx-Table_S3-Summary_of_genes_defined_escapers_according_to_both_Carrel_et_al_table_S1_and_Cotton_et_al_table_S2
Caption: as follows. According to the work of Carrel and Willard26 and its Supplementary Table **S3**  Supplementary tables
Genes (22): ASMTL CA5B CD99 CXorf38 DDX3X DHRSX EIF2S3 FAM9C FUNDC1 PLCXD1 PLXNB3 PNPLA4 PPP2R3B PRKX PUDP RPS4X STS SYAP1 TXLNG UBA1 XG ZFX

Column: 41419_2019_1888_MOESM5_ESM.xlsx-Table_S3-Unnamed_2
Caption: as follows. According to the work of Carrel and Willard26 and its Supplementary Table **S3**  Supplementary tables
Genes (99): ACE2 ADGRG4 AP1S2 ARHGAP4 ARSD ARSF ARSH ARSL ASMT ASMTL AVPR2 CA5B CD99 CFAP47 CLTRN CNGA2 CPXCR1 CSF2RA CTPS2 CXorf38 DDX3X DHRSX DNAAF6 DUSP21 EIF1AX EIF2S3 FAM9C FUNDC1 GAB3 GABRE GEMIN8 GPM6B GPR143 GTPBP6 GYG2 HS6ST2 HTR2C IKBKG IL3RA IQSEC2 KDM5C KDM6A L1CAM LANCL3 MAGEA12 MAGEA4 MAGEB18 MAGEB3 MAGEC3 MAOA MSL3 MXRA5 NAP1L3 NLGN4X NOX1 NR0B1 P2RY8 PASD1 PCDH19 PIR PLCXD1 PLXNB3 PNCK PNMA5 PNPLA4 PPP2R3B PPP4R3C PRKX PRR32 PTCHD1 PUDP RAB9A RBBP7 RBM3 RENBP RIBC1 RPS4X RTL4 S100G SH3BGRL SLC25A6 SMC1A STS SYAP1 SYTL4 TAF7L TBL1X TCEANC TRAPPC2 TSPAN6 TXLNG UBA1 USP9X VGLL1 XG ZDHHC9 ZFX ZNF157 ZRSR2

Column: 41419_2019_1888_MOESM5_ESM.xlsx-Table_S6-Escaper_genes_hosting_a_miRNA_in_their_locus_gene_name_alphabetical_order
Caption: as follows. According to the work of Carrel and Willard26 and its Supplementary Table **S3**  Supplementary tables
Genes (6): CSF2RA CTPS2 GABRE HTR2C PUDP VGLL1

Column: 41419_2019_1888_MOESM5_ESM.xlsx-Table_S7-Unnamed_1; 41419_2019_1888_MOESM5_ESM.xlsx-Table_S7-Unnamed_2
Caption: as follows. According to the work of Carrel and Willard26 and its Supplementary Table **S3**  Supplementary tables
Genes (331): ABHD2 ABRAXAS1 ACADSB ACSL4 ACTB ACTR2 ADAM17 ADNP2 AKAP5 AKIRIN1 AMMECR1 ANKIB1 ANP32A AP3S2 APAF1 API5 ARID3A ARL6IP1 ARPC5 ARPP19 ATM ATP1B1 B2M BACH1 BAX BBIP1 BCLAF1 BCLAF3 BMP2K BMPR2 BRWD1 BTBD7 BTG2 CAPN2 CARNMT1 CASP2 CAV1 CBLN3 CBX3 CCDC47 CCNA2 CCSAP CD226 CDC73 CDK17 CDV3 CELF2 CEMIP2 CEP104 CEP70 CERS6 CGAS CHMP1B CHRAC1 CKAP5 CLIC4 CPEB3 CPEB4 CPNE8 CREB3L2 CSNK1A1 CSTF2T CTNNB1 CTSC CYP27C1 DBNDD1 DCAF10 DCAF8 DCP1A DCP2 DDIT4 DDX6 DEPDC1 DICER1 DIP2B DNAJB14 DNAJB4 DPY19L4 DTD2 DUSP5 DUSP7 DVL3 E2F7 EAF1 ECHDC1 EGR1 EID1 EID3 EIF2AK3 EIF5 ELK4 ELL2 ENPP4 EXOC5 EZH1 F13A1 FAM135A FAM171B FAM217B FAM219B FAM241A FAM78A FAR1 FBN1 FBXL4 FBXO11 FBXO21 FIGN FNDC3B FOXJ3 FOXN2 FOXO1 FRMD4B FRS2 FYTTD1 G3BP1 GCFC2 GFM2 GFPT1 GLO1 GNA13 GNG5 GPALPP1 GPD2 GPRASP3 GTF2H1 GTPBP2 H2AZ2 HECTD1 HIVEP2 HYCC1 IFI44L IFT38 IKZF3 IL6ST IRF1 ISOC1 ITGAE ITGAV ITGB8 ITPKB KDM5B KIAA0040 KLF13 KLHL28 KLHL36 KLHL5 KLHL8 KMT5A KRAS LARP4 LCOR LIG4 LNPEP LRP6 LSM8 LY75 MAGEC1 MAP3K20 MAP3K4 MARCHF7 MAST2 MBNL1 MBNL2 MED21 MED28 MED6 MEF2A MIDEAS MIGA1 MKLN1 MMD MRPS35 MTDH MTMR2 MTNAP1 MTPN MX1 MYLIP NBN NCAPG NDFIP2 NEDD4L NETO2 NIN NSD1 NUDT21 NUDT3 NUP155 NUP54 NUP58 OAS2 OSTM1 PARD6B PARP16 PBX3 PCDH18 PCDHB9 PCGF5 PCMT1 PCMTD1 PCNX4 PDE7A PDLIM5 PDPR PELI1 PEX3 PHKA1 PHTF2 PIK3R1 PIKFYVE PKN2 PNISR POLK POLR1F POPDC1 PPM1G PPM1K PPP1R18 PPP1R27 PPP1R8 PRDM1 PRKAR2B PRR14L PRRC1 PTEN PTP4A2 PUM2 PURB QNG1 RAB21 RAB35 RALGAPB RASA2 RBBP9 RC3H2 RCSD1 RDX RESF1 REST REV3L RFX7 RIOK3 RMND5A RORA RPA2 RPL27A RPRD1A RRM2B S100PBP SASS6 SCAMP1 SDE2 SEC23A SENP6 SEPSECS SERBP1 SERTAD2 SH3BGRL SH3GL2 SIRT1 SKI SLC12A2 SLC15A4 SLC16A14 SLC35E3 SLC38A1 SLC4A7 SNIP1 SNRK SOS1 SPATA13 SPATS2 SPCS3 SPIN4 SPOPL SRGAP1 STAG2 STK17B STOM SYNCRIP SYNRG TAOK1 TAOK3 TBC1D13 TBCEL TIA1 TLCD4 TMED4 TMED7 TMEM161B TMEM214 TMEM9B TMOD3 TMPO TNFRSF10B TP53INP1 TRA2B TRERF1 TRIM59 TRIM65 TSC22D2 TULP4 TXN TXNIP UBE2A UBE2D3 UBE2G1 UBE4A URB2 USP4 USPL1 VEZT VTA1 WDR26 WDR48 WDR91 WIPF1 XIAP YWHAE ZBTB25 ZBTB38 ZC3H12C ZCCHC14 ZMAT3 ZMYM5 ZNF124 ZNF148 ZNF431 ZNF445 ZRANB2
